Paper: PMC11885803
Gene lists read by software from the paper's tables and supplementary files (Rummagene). Names were converted to human gene symbols, whatever the organism studied; row order is not kept.

Column: 41598_2025_92968_MOESM1_ESM.docx-0-Table_S1
Genes (67): TNFRSF10C IL6 TLR7 CSF3 CRISPLD2 LILRB2 TLR4 CXCR1 AKT1 MMP9 ELANE FCAR CXCL8 SELP CSF3R CTSG MPO ITGB2 MTOR IRAK4 ENTPD4 CD93 RIPK1 PIK3CA HPSE CEACAM3 FCGR3B BST1 G0S2 ALPL IL17A MAPK3 MAPK1 PTAFR DYSF ITGAM FPR2 SELPLG TNF PDE4B PADI4 RIPK3 TLR8 HMGB1 IL1B ATG7 SIGLEC5 FPR1 MME KCNJ15 CYBB KCNN3 CPPED1 DNASE1 MGAM CXCR2 AKT2 SLC22A4 CREB5 F3 CYP4F3 TLR2 SLC25A37 TECPR2 S100A12 SIGLEC14 CLEC6A

Column: 41598_2025_92968_MOESM1_ESM.docx-0-Table_S1_1
Genes (66): TLR2 PTAFR CPPED1 CYBB FCGR3B CTSG HMGB1 MPO AKT2 TLR4 ELANE CLEC6A F3 MMP9 HPSE CXCR1 MTOR TECPR2 AKT1 TNFRSF10C MAPK1 RIPK1 IL17A CSF3 PIK3CA MGAM CXCR2 CD93 ITGAM DYSF SLC25A37 IL6 G0S2 RIPK3 ENTPD4 PADI4 KCNN3 CSF3R FPR2 SELP CYP4F3 ATG7 SLC22A4 PDE4B CEACAM3 TNF IRAK4 TLR7 CREB5 ITGB2 MME SIGLEC14 TLR8 FCAR SELPLG BST1 CRISPLD2 LILRB2 S100A12 IL1B KCNJ15 ALPL MAPK3 H2BC4 CXCL8 FPR1
